Paper: PMC13786818
Gene lists read by software from the paper's tables and supplementary files (Rummagene). Names were converted to human gene symbols, whatever the organism studied; row order is not kept.

Column: v1.xml-Table_2-Gene_Name
Genes (19): BHMT2, CTSD, DDR1, GBA1, ANPEP, CPVL, PGLS, SGSH, MAN2B1, BDH2, LRRC15, LGALS3BP, PBLD, FBP1, ALAD, BHMT, DPP7, ACY1, CFI
